Gene lists read by software from the paper's tables and supplementary files (Rummagene). Names were converted to human gene symbols, whatever the organism studied; row order is not kept.

Genes (310): ABCA8, ABCB1, ACTL8, ACTN2, ADAM11, ADAMTS14, ADAMTS17, ADAMTS6, ADCYAP1, ADCYAP1R1, AFF2, AK4, ALKAL2, ANKRD1, ANO2, ANXA2, AOX1, APLNR, APOL4, ARHGAP18, ARHGEF3, ARHGEF4, ARRDC2, ASIC4, ASS1, ATP1A2, ATP2B2, ATP8A1, AVP, BARHL1, BARHL2, BCAN, BCL2L14, BEX2, BGN, BHLHE22, BHLHE40, BMP2, BMP5, CALB1, CAMK2A, CAPN9, CCDC122, CCDC69, CCN2, CCSER1, CD34, CD55, CD82, CDH8, CDK18, CGREF1, CHODL, CIART, CLVS2, CNNM1, CNPY1, CNTN2, CNTN6, COL21A1, COL3A1, COL5A3, COMTD1, COQ8A, CPNE7, CRACR2A, CRB1, CTHRC1, CYB5R2, DCAF4, DDN, DIPK1C, DLK1, DLX1, DLX2, DNAJC12, DOK5, DTX1, DUSP2, EBF3, ECHDC3, ELAVL4, ELFN2, EMP1, EN2, EPCIP, ESRRG, EYA2, EYA4, FAM13C, FAM163A, FAM181B, FERMT1, FGF12, FGFR4, FNDC7, FOLH1, FOXG1, FOXL2, FUT9, GABRA5, GAD2, GALNT14, GALNT18, GASK1B, GBX2, GFOD1, GLP1R, GPC4, GPR12, GPR157, GRB14, GRIA3, GRIP2, GSX2, GUCY1A1, H1-2, H2AC6, H2BC11, HELT, HES7, HGF, HOXB2, HOXB3, HPDL, HSD11B2, IGLON5, INSM2, IPCEF1, IRX6, JCAD, JPH1, JPH4, KCNJ3, KCNQ5, KICS2, KIT, KLF9, LARGE2, LHX9, LMCD1, LMO1, LMX1A, LPAR3, LPL, LRATD2, LRRC3B, LRRC8B, LRTM2, MAB21L1, MAB21L2, MAF, MAPT, MATK, MECOM, MEIS2, MET, MFNG, MICAL2, MLPH, MOXD1, MSRB3, MXRA5, MYC, MYCN, MYL9, MYT1L, N4BP2L1, NABP1, NEUROD1, NEUROD2, NEUROD6, NFIA, NFIX, NHLH1, NHLH2, NKX3-2, NKX6-2, NOS2, NOTUM, NPAS4, NPW, NPY2R, NR1D1, NRN1, NSG2, NT5E, OLIG1, OLIG3, OPRK1, OTOGL, OTX1, OTX2, OVCH2, P2RX5, PAPPA2, PAX3, PAX5, PCDH10, PCDH15, PCDH8, PCOLCE2, PDE2A, PDGFB, PDGFC, PDGFRA, PDK1, PDK4, PHYHIP, PI15, PIK3IP1, PLAAT3, PLP2, POLR3G, POU4F1, PPARGC1A, PPARGC1B, PPFIA4, PPP1R1B, PPP2R2B, PRDM13, PROK2, PRSS35, PTPRT, RAB20, RAB38, RAB3IL1, RGS16, RGS22, RGS8, RINL, RNF125, RNF207, RNF43, ROBO2, ROBO3, RSPO1, RSPO2, S1PR3, SAMD12, SAMD13, SEMA3C, SEMA6D, SERPINE1, SGIP1, SH2D2A, SHOX2, SIK1, SIX2, SLC12A5, SLC18A3, SLC18B1, SLC19A3, SLC1A1, SLC32A1, SLC38A5, SLC43A1, SLC47A1, SLC6A15, SLC7A2, SLC7A8, SLCO1A2, SMOC2, SORCS1, SP5, SPARC, SPOCK2, SRL, SSTR2, STC1, STEAP3, STMN4, STOM, STUM, SULF2, SUSD5, SV2B, SYNGR3, SYTL1, TAF4B, TAGLN, TAL1, TAL2, TBC1D4, TBX1, TERT, TEX15, THBS1, THBS2, TIMP4, TLL1, TMEM151B, TMEM74, TNN, TRAF5, TRIM14, TSHR, TSPO, UNC5A, UNC5D, UNCX, VSTM2B, VWA5B1, VWDE, WFDC2, WNT1, WNT10B, WNT7A, ZNF385D, ZNF469
Column: mmc2.xlsx-WTC10NES_WTC10MYCNTumor-Gene
Caption: See also Figures S1 and S2 and **Tables S1**  Table S1. Differential Gene Expression of WTC10 NES Cells and WTC10 MYCN Tumors, Related to Figures 1 and 2

Genes (272): ABCB4, ADCY8, ADRB2, ADSS1, ALOX5, ANG, ANGPTL2, APOL4, ASPDH, ASPN, ATOH1, B4GALNT3, BARHL1, BARHL2, BEND4, BLK, C1orf53, CABP7, CALCB, CAMK2N2, CCDC152, CCDC73, CCNO, CD248, CD69, CD79B, CDH19, CDHR1, CDKAL1, CFI, CHI3L1, CHRM2, CHRNA1, CLDN11, CLDN3, CLDN4, CLEC18A, CLEC18B, CLEC18C, CLEC4G, CNNM1, COL18A1, COL21A1, COL25A1, CPNE9, CRACDL, CRHBP, CRYM, CTCFL, CXCL12, CYBA, CYYR1, DCDC1, DDIT4L, DDX43, DGKK, DLGAP3, DLX3, DMKN, DNAH9, DNTT, DPM3, DPP6, DPP7, DSP, DUSP23, EDN3, ELN, EMP3, EMX2, EXPH5, EYA2, FHL5, FIGN, FMO1, FOXC1, FOXF2, FOXI3, FOXL2, FRZB, GAB3, GALNT12, GALNT5, GBX1, GCK, GJB7, GNA15, GNG8, GNGT1, GPR151, GRIA3, GXYLT2, HEPH, HES3, HES6, HEY1, HLA-DRA, HLA-DRB1, HMCN2, HOXA2, HOXA3, HOXA5, HOXB2, HOXB3, HOXB4, HS3ST3B1, HSD11B2, IGFBP5, IGIP, IL13RA2, IL18, IL20RA, IQSEC2, ISL1, ISL2, KCNA3, KCND3, KCNG2, KCNH6, KCNN2, KIF19, KLF1, KLF9, KRT15, KRT4, KRT6A, KRT7, KRT8, LAMA2, LANCL3, LCN2, LGR5, LHX9, LIPH, LPAR3, LRIT2, LRMDA, LXN, MBP, MCOLN2, MCOLN3, MFAP4, MFNG, MGMT, MGP, MLPH, MLXIPL, MOS, MOXD1, MPPED2, MT-ND3, MT1G, MUC16, MUC5B, MUCL3, MYH2, MYL7, MYO7A, NDP, NDST3, NFIC, NFIX, NNAT, NOPCHAP1, NPR3, NPVF, NPW, NRG2, NUPR1, OLIG3, P2RX3, PCDHB11, PCDHB15, PCDHB3, PCDHB4, PCDHB6, PDE4C, PGLYRP1, PLA2G1B, PLCH2, PLP2, PLPP4, POU2F3, POU5F1B, PPP1R14A, PRL, PRPH, PRR35, PRRX1, PTGIR, PTGS2, PTH2R, PTPN6, PURA, QRFPR, RAB26, RASD2, RASSF3, RBFOX1, RBP1, RGS22, RNF43, RORC, RPL35A, RPL36, RPL37A, RPL38, RPL39, RPS21, RPS27, RPS29, S100A11, S100A6, S100A9, SERTM1, SLC10A2, SLC17A7, SLC1A6, SLC2A12, SLC2A4, SLC35D3, SLC35F2, SLC44A3, SLC47A1, SLCO1A2, SLCO4C1, SLPI, SMCO4, SMPDL3B, SNAP25, SOSTDC1, SOX18, SOX3, SPON2, STK26, SYNGR4, TACR1, TACSTD2, TAFA4, TAFA5, TBX5, TCF15, TERT, TEX15, TFF3, TIMM23B, TLE2, TLE6, TM4SF1, TMC1, TMC8, TMEM144, TMEM255B, TMPRSS12, TMSB15B, TPSB2, TPSG1, TRHDE, TRIM72, TSHR, TTLL10, UNC5B, VSNL1, VWA5B1, WDR72, WNT11, XKR5, ZNF677, ZNF703, ZNF732, ZNF785, ZPLD1
Column: mmc4.xlsx-Gorlin1Tum_Gorlin1_DDXR351W_Tum-Gene
Caption: al., 2013, Inanc et al., 2014, Lim et al., 2016, Zhang et al., 2018 (**Table S3**)  Table S3. Differential Gene Expression of Gorlin 1 Tumors with Gorlin 1 DDX3XR351W Tumors, Gorlin 1 DDX3XR534S Tumors, and Gorlin 1 GSE1−/− Tumors, Related to Figure 6 and 7

Genes (173): ADAMTS20, ADRB2, AGXT2, ANG, ANKRD35, ANKUB1, APOA1, APOL4, AR, ARHGEF16, ATOH1, ATP6V1B1, AVPR2, BARHL1, BARHL2, C1orf53, CCDC152, CCDC190, CCNO, CDKN2C, CENPVL1, CFAP144, CFAP276, CFAP47, CFAP73, CFAP74, CFAP77, CFI, CIMIP2B, CIMIP2C, CLDN3, CLDN4, CLEC18A, CLEC4G, CNMD, CYBA, CYSLTR2, DDIT4L, DDN, DDX43, DLX3, DMKN, DNAH9, DPM3, DUSP23, EDN3, ELN, EYA2, FAM81B, FHL5, FMO1, FMO2, FOLR1, FOXA1, FOXD3, FRZB, GALNT12, GALP, GCK, GFAP, GMNC, GMPR, GNA15, GNG8, GNGT1, GPR34, HEY1, HLA-DRA, HLA-DRB1, HOATZ, HOXA5, HOXB3, HOXD3, HRCT1, HTATIP2, IGFBP5, IL13RA2, IL20RA, IL5RA, ITGB4, KCNG2, KISS1R, KRT10, KRT7, KRT8, LGR5, LHX9, LPAR3, LRMDA, LXN, MAB21L2, MATN4, MBP, MCCD1, MGP, MT-ND3, MT1E, MT1F, MT1G, MT1M, MT2A, MT3, MUC16, MYLK3, NBPF8, NDUFA3, NEUROG1, NFIC, NFIX, NNAT, NPHS1, NPW, NUPR1, OR51C1, OTOS, P2RX1, P2RX3, PEBP4, PLP2, POU2F3, PRDM14, PRDM6, PRR35, PYDC1, RAB26, RAMP1, RASD2, RGS22, RNF43, ROPN1L, RPL35A, RPL37A, RPL38, RPL39, RPS21, RPS27, RPS29, S100A11, S100A6, S100B, SALL4, SLC10A2, SLC1A6, SLC35D3, SLCO4C1, SLPI, SMIM43, SMPDL3B, SPON2, SYNGR4, TCF15, TFF3, TLE2, TLE6, TM4SF1, TMEM144, TMEM184A, TMEM273, TMPRSS12, TMSB15B, TNN, TPSB2, TPSG1, TRIM72, TTC6, TTR, TXLNB, UBB, VWA5B1, WDR72, WNT1, WNT11, ZNF732
Column: mmc4.xlsx-Gorlin1Tum_Gorlin1_DDXR534S_Tum-Gene

Genes (1373): ABCC3, ABCC8, ABCG2, ABI3, ABLIM3, ACADL, ACHE, ACKR1, ACSL6, ACTA2, ACTL6B, ACTL8, ACTN2, ACTRT3, ACVR1C, ADAMTS16, ADAMTSL1, ADAMTSL2, ADAMTSL3, ADAMTSL4, ADAP1, ADARB2, ADCY8, ADCYAP1, ADGRA1, ADGRG6, ADHFE1, ADM2, ADRA1A, AGAP2, AGAP4, AGBL2, AGBL4, AGT, AHNAK, AHNAK2, AHR, AIM2, AKAP6, AKR1C1, AKR1C2, ALCAM, ALDH1A1, ALDH1A3, ALDH1L2, ALPK2, ALPK3, ALS2CL, ALX1, AMER3, AMIGO2, ANGPTL4, ANK1, ANK2, ANKRD24, ANKRD35, ANO4, ANO9, ANOS1, ANPEP, ANXA3, ANXA4, AP1G2, AP3B2, APBA1, APLN, APLNR, APOE, APOL1, APOL3, APOL4, APOL6, AQP4, ARAP2, ARFGEF3, ARHGAP15, ARHGAP20, ARHGAP25, ARHGAP36, ARHGEF28, ARHGEF3, ARHGEF5, ARRDC4, ARSF, ARTN, ASCL1, ASIC4, ASPHD1, ASPN, ASS1, ATCAY, ATP13A4, ATP1A3, ATP1B2, ATP2A3, ATP2B2, ATP2B3, ATP6V1G2, ATP8A1, ATP8A2, AVP, BAALC, BARX1, BBOX1, BCAN, BCL11A, BCL3, BCL6, BDKRB2, BDNF, BEND4, BEX5, BHLHE22, BHLHE41, BHMT2, BICDL1, BLVRB, BMP8B, BMPER, BRINP3, BST1, BST2, BTBD8, BTN3A3, BTNL9, C11orf87, C11orf96, C1QL1, C1QL3, C1QTNF1, C1R, C1RL, C1S, C4B, C4orf50, C6orf141, CA10, CA9, CABP7, CACNA1A, CACNA1B, CACNA1C, CACNA1D, CACNA1E, CACNA1I, CACNA2D3, CACNA2D4, CACNG5, CADM3, CADPS, CALB1, CALCA, CALN1, CALY, CAMK2B, CAMSAP3, CARMIL2, CARMIL3, CASR, CAT, CATSPERG, CBFA2T3, CCDC110, CCDC154, CCDC158, CCDC3, CCDC60, CCDC68, CCDC9B, CCL2, CCM2L, CCN4, CCNA1, CCSER1, CD109, CD274, CD44, CD55, CD74, CD79B, CD9, CD93, CDCP1, CDH11, CDH12, CDH15, CDH22, CDH6, CDK15, CDK5R2, CDKL2, CDKL4, CDKN2B, CDKN2D, CDS1, CEBPD, CELF3, CELF4, CELF5, CEMIP, CEND1, CERKL, CES4A, CFAP251, CFAP70, CFAP91, CFH, CFI, CGAS, CGNL1, CGREF1, CHD5, CHGA, CHGB, CHI3L1, CHI3L2, CHL1, CHODL, CHRD, CHRDL1, CHRM4, CHRNA3, CHRNA4, CHRNB4, CIITA, CILP2, CIMAP3, CIROZ, CLDN11, CLDN6, CLDN7, CLEC2B, CLRN1, CLU, CLUL1, CLVS2, CMYA5, CNGA4, CNGB1, CNMD, CNN1, CNTN1, CNTN2, CNTN4, CNTN6, CNTNAP4, CNTNAP5, COBL, COL10A1, COL11A2, COL16A1, COL1A1, COL1A2, COL23A1, COL24A1, COL25A1, COL4A3, COL4A4, COL5A3, COL6A1, COL6A2, COL6A6, COL7A1, COL8A1, COL8A2, COL9A2, COPZ2, COX6B2, COXFA4L2, CPA4, CPEB3, CPEB4, CPLX1, CPLX2, CPNE7, CPNE9, CPT1A, CPXM2, CRABP1, CREB3L1, CREG2, CRISPLD2, CROT, CRTAC1, CRYAB, CRYGD, CSDC2, CSMD1, CSMD2, CTSZ, CUZD1, CXCL1, CXCL16, CXCL6, CXCR4, CYBRD1, CYP24A1, CYP26A1, CYP39A1, CYS1, CYTL1, DACH2, DACT2, DCDC2, DCHS2, DCLK1, DDR2, DENND1C, DEPP1, DGKB, DHRS3, DIO2, DIRAS2, DISP2, DKK2, DKK3, DLG2, DLGAP2, DLK1, DLL4, DMGDH, DMKN, DMRTA2, DMTN, DNAH5, DNAJA4, DNAJC22, DNAJC6, DNER, DNM3, DOK6, DPF3, DPP7, DQX1, DRAXIN, DRD2, DRGX, DSCAM, DSP, DTNA, DTX1, DUSP10, DUSP15, DUSP26, DUSP8, DUSP9, DYNC1I1, DYSF, EBF3, EBF4, ECEL1, ECHDC2, ECM2, EDIL3, EEF1A2, EFEMP1, EGR1, EGR3, ELAPOR1, ELAVL3, ELAVL4, ELFN2, ELN, EML6, EMX1, EN1, ENO2, ENPP5, ENTPD8, ENTREP1, EPAS1, EPB41L3, EPCAM, EPDR1, EPHA10, EPHA4, EPHA5, EPHA8, EPHB6, EPS8L2, EPX, ERAP2, ERBB3, ERO1B, ESPN, ESRP1, ETV7, EVA1C, EVC2, EXOC3L2, EYA4, F12, F3, F5, FABP6, FAIM2, FAM107A, FAM110C, FAM114A1, FAM163A, FAM20C, FAM241A, FAM3B, FAM43A, FAM78B, FAM90A1, FAP, FAT2, FBLN5, FBP2, FBXL16, FBXL2, FBXO2, FBXO32, FGF1, FGF14, FGF17, FGF19, FGF7, FGF9, FHIT, FMNL1, FMO2, FMOD, FN1, FNDC1, FNDC5, FOLH1, FOS, FOSL2, FOXA2, FOXC2, FOXF2, FOXO6, FRMD3, FRMPD1, FRMPD4, FRY, FSIP2, FSTL3, FSTL4, FSTL5, FUT1, FXYD7, FZD10, G0S2, GABBR2, GABRA2, GABRA3, GABRA4, GABRB1, GABRB2, GABRE, GABRG1, GABRG2, GABRG3, GABRP, GABRQ, GAD1, GAD2, GADD45B, GAL, GALNT14, GALNT15, GALNT5, GALNT9, GARNL3, GAS6, GASK1B, GATA3, GATA6, GBP1, GBP3, GCK, GCNT1, GDAP1L1, GDNF, GFAP, GFRA2, GGT5, GHR, GHRH, GJA4, GJB2, GLB1L3, GLRA2, GLRA3, GLYATL1, GNA14, GNAO1, GNAT3, GNG8, GOLGA7B, GOLGA8A, GOLT1A, GPC3, GPM6A, GPNMB, GPR12, GPR139, GPR155, GPR45, GPR68, GPR83, GPR85, GPRASP1, GPRC5A, GPRIN2, GPRIN3, GPSM3, GRB7, GREM1, GREM2, GRIA2, GRIA3, GRID1, GRID2IP, GRIK1, GRIK3, GRIK5, GRIN1, GRIN2A, GRIN2D, GRIP2, GRM4, GRM6, GRM8, GSAP, GSDMD, GSTO2, GSX1, GUCA1A, GXYLT2, H3C3, HCN1, HCN2, HCRTR1, HECW1, HEPACAM, HEPACAM2, HES2, HES4, HEY1, HGF, HIC1, HID1, HIVEP2, HLA-DMA, HLA-DOA, HLA-DQB1, HLA-DRA, HLA-DRB1, HLA-F, HLF, HLX, HMCN2, HMGCLL1, HMX1, HOPX, HOXA3, HOXA5, HOXB4, HOXB5, HOXB6, HOXD9, HPCA, HPCAL4, HPDL, HRH1, HRH3, HRK, HS3ST1, HSD3B7, HSF4, HSPA12A, HSPB6, HTATIP2, HTR1D, HTR2A, HTR3A, HTR3B, HTR7, ICAM5, IFI35, IFI44, IFI44L, IFITM1, IGF2, IGFALS, IGFBP6, IGFBP7, IGFL4, IGIP, IGSF21, IL10RA, IL18R1, IL1R1, IL2RB, IL32, IL33, IL34, IL7, IMPG2, INA, INHA, INHBA, INHBB, INHBE, INPP4B, INSM2, INSYN2A, IQANK1, IQCN, IQSEC2, IQSEC3, IRF6, IRF8, IRX4, ISL1, ISL2, ISLR, ISLR2, ITGA11, ITGB4, ITGBL1, ITIH5, ITPRID2, JAG2, JPH3, JPH4, KCNB1, KCNB2, KCNC2, KCND1, KCND2, KCNE1, KCNE4, KCNH1, KCNH3, KCNH6, KCNH8, KCNIP1, KCNIP2, KCNIP4, KCNJ10, KCNJ11, KCNJ3, KCNJ6, KCNJ9, KCNK3, KCNK9, KCNMA1, KCNN4, KCNQ1, KCNQ3, KCNS3, KCTD16, KCTD8, KIAA1755, KIF12, KIF19, KIF1A, KIF5A, KIFC2, KISS1R, KLF8, KLF9, KLHL1, KLHL32, KLHL6, KNDC1, KRT18, KRT7, KSR2, KYNU, LAMB3, LAMC2, LARGE1, LARGE2, LAYN, LDB3, LDHD, LDLRAD4, LGALS3, LGI3, LHFPL4, LHX1, LHX3, LHX9, LIF, LILRB3, LIN7B, LINGO2, LINGO3, LMO2, LMO3, LMO7, LMOD1, LMOD3, LMTK3, LONRF2, LOX, LOXL4, LPL, LRAT, LRFN1, LRFN2, LRFN5, LRP1B, LRP2BP, LRRC3B, LRRC7, LRRTM2, LRRTM4, LTBP2, LTBP3, LTBR, LXN, LY6H, LYST, MAB21L1, MAL2, MAOA, MAOB, MAP3K5, MAP3K7CL, MAPK11, MAPT, MARVELD2, MASP1, MBP, MCF2, MCF2L2, MEDAG, MEGF11, MELTF, MEOX1, MEOX2, MET, MFAP3L, MFAP4, MFNG, MFSD6, MGAT4C, MGLL, MICAL2, MICB, MKX, MLPH, MMD2, MMP19, MMP24, MMP9, MNX1, MOCOS, MOV10L1, MPP3, MPPED2, MPZ, MPZL3, MR1, MSANTD1, MSC, MT1E, MT1F, MTMR7, MUC20, MUC3A, MVP, MX2, MXRA5, MYBPC2, MYC, MYCBPAP, MYH11, MYL9, MYO15A, MYT1, MYT1L, NAALADL1, NAALADL2, NACAD, NALCN, NANOS3, NAPB, NAT16, NCAM1, NCAM2, NCAN, NCOA7, NDP, NEFM, NEGR1, NEK10, NEUROD1, NEUROD2, NEUROG2, NEXMIF, NFIB, NFIX, NFKBIZ, NGF, NHLH1, NHLH2, NIBAN1, NIPAL2, NIPSNAP3A, NKX6-2, NME9, NMNAT3, NNMT, NOL4, NOS1, NOTUM, NPAS2, NPM2, NPNT, NPPC, NPR1, NPTX1, NPY, NPY1R, NR3C2, NR5A2, NRG3, NRK, NRROS, NRSN1, NRXN1, NRXN2, NRXN3, NSG1, NSG2, NTRK1, NTRK3, NTS, NUPR1, NWD1, NWD2, NXPH4, NYAP2, OCA2, OCIAD2, OGN, OLFM1, OLFM2, OLFM3, OLFML2A, ONECUT2, ONECUT3, OPCML, OPRK1, OPTN, OSMR, OSR1, OSR2, OTP, OVOL2, P2RX2, P2RX3, P4HA3, PACSIN1, PADI2, PAGE4, PAK3, PAK5, PAK6, PAMR1, PAPLN, PAPPA2, PARVB, PCBP3, PCDH11X, PCDH15, PCDHA2, PCDHA9, PCDHB12, PCDHB5, PCDHB6, PCLO, PCP4, PCSK1, PDE2A, PDE4C, PDE4DIP, PDE6B, PDGFA, PDIA2, PDLIM1, PDLIM3, PDLIM4, PDZD7, PDZRN4, PEG3, PEX5L, PHETA2, PHOX2A, PHOX2B, PHYHIP, PI15, PID1, PIK3CD, PLA2G4C, PLA2G5, PLA2R1, PLAAT3, PLAAT4, PLAAT5, PLCH2, PLCL1, PLCXD3, PLD5, PLEKHD1, PLGLB1, PLOD2, PLP2, PLPP4, PLPPR4, PLPPR5, PLSCR4, PLVAP, PMP2, PNCK, PNMA3, PNMA6A, PNPLA7, PODN, PODNL1, POMC, POU3F1, POU3F4, POU5F1, PPFIA2, PPFIA4, PPIC, PPP1R13B, PPP1R14C, PPP1R1B, PPP1R1C, PPP2R2C, PRCD, PRDM8, PRKCB, PRKG2, PROC, PROK2, PROKR2, PROM2, PRPH, PRR16, PRRG3, PRRT2, PRSS16, PSD2, PSMB8, PTCH2, PTER, PTGDS, PTGER3, PTGER4, PTGES, PTGFR, PTH2, PTPN6, PTPRB, PTPRE, PTPRH, PTPRN, PTPRO, PTPRR, PTPRT, PTPRU, QNG1, RAB26, RAB27B, RAB30, RAB3A, RAB3B, RAB3C, RAB6B, RAI2, RAP1GAP2, RAPGEF4, RARB, RARRES1, RARRES2, RASGEF1A, RASGEF1B, RASGRF2, RASGRP3, RASL10A, RASSF9, RBFOX1, RBFOX3, RBM11, RBP1, RBP5, RCAN2, RCAN3, RCN3, REEP1, RELN, REPS2, RETREG1, RFLNA, RFX8, RGL3, RGN, RGS11, RGS4, RGS7, RGS8, RHCG, RIC3, RIMKLA, RIMS1, RIPPLY2, RNASE1, RNF112, RNF128, RNF207, RNF212, RRAD, RSPO2, RTN1, RUNDC3A, RUNDC3B, RUNX1T1, RUNX2, RXRG, RYR1, RYR2, S100A4, S100A6, SACK1F, SAMD11, SAMD12, SAMD9L, SCG2, SCG5, SCIN, SCN1A, SCN2A, SCN2B, SCN3B, SCN4B, SCN5A, SCN7A, SCN9A, SCRT1, SEMA3B, SEMA3E, SEMA6D, SERF1A, SERPINB9, SERPINE1, SERPINF1, SERPINI1, SEZ6, SEZ6L, SFRP4, SGCD, SGIP1, SGMS2, SH2D3C, SH2D4A, SH3BP5, SHANK1, SHC2, SHD, SHFL, SHISA3, SHISA7, SHOX2, SIX1, SIX2, SKAP1, SKAP2, SLC10A2, SLC12A5, SLC14A1, SLC15A2, SLC16A14, SLC16A3, SLC16A6, SLC17A6, SLC17A7, SLC1A1, SLC1A2, SLC1A3, SLC22A15, SLC22A4, SLC22A5, SLC24A2, SLC24A3, SLC25A27, SLC2A5, SLC2A9, SLC32A1, SLC34A2, SLC35F3, SLC38A4, SLC38A5, SLC39A4, SLC40A1, SLC41A2, SLC44A3, SLC44A5, SLC45A1, SLC46A3, SLC49A3, SLC4A10, SLC60A1, SLC6A1, SLC6A3, SLC7A14, SLC8A2, SLC8A3, SLC9A7, SLC9A9, SLCO2A1, SLIT2, SLITRK3, SMAD9, SMOC2, SMPD3, SNAP25, SNAP91, SNCB, SNED1, SNPH, SNX10, SNX32, SOD3, SOHLH2, SORCS1, SORCS2, SORCS3, SOWAHA, SP100, SP5, SP6, SP8, SPAG4, SPARCL1, SPATA18, SPATA6L, SPIN2A, SPINK5, SPINT1, SPINT2, SPMIP5, SPMIP6, SPNS2, SPOCD1, SPOCK2, SPOCK3, SPON1, SPON2, SPP1, SPSB1, SPTB, SPTBN4, SPTSSB, SRL, SRRM3, SRRM4, SRY, SSC5D, SSH3, SSTR1, SSUH2, ST14, ST18, ST8SIA3, ST8SIA5, ST8SIA6, STAT4, STEAP1B, STK32A, STMN2, STMN4, STOM, STOML3, STUM, STX1A, STX1B, STXBP2, SULT4A1, SUSD2, SUSD4, SV2C, SVOP, SYK, SYN1, SYN2, SYN3, SYNDIG1L, SYNGR3, SYNPO, SYNPR, SYP, SYT13, SYT17, SYT4, SYT5, SYT7, SYT9, SYTL1, TAC1, TAC3, TACSTD2, TAFA5, TAP1, TAPBPL, TBC1D30, TBC1D8B, TBL1Y, TBX10, TBX3, TC2N, TCEA3, TCEAL2, TCEAL5, TCERG1L, TDRD7, TEC, TEK, TESPA1, TF, TFAP2A, TFAP2B, TFCP2L1, TG, TGFB3, TGM2, TGM3, TH, THBS2, THSD7B, TIMP4, TINAGL1, TLCD3B, TLE2, TLE6, TLR3, TLR4, TLX1, TLX2, TM4SF1, TMBIM1, TMC3, TMC8, TMEFF2, TMEM125, TMEM130, TMEM132E, TMEM151A, TMEM163, TMEM176A, TMEM176B, TMEM184A, TMEM196, TMEM200A, TMEM204, TMEM54, TMEM59L, TMEM63C, TMEM71, TMEM72, TMEM74B, TMEM88, TMOD1, TMOD2, TMPRSS6, TNFRSF10C, TNFRSF12A, TNFRSF1B, TNFSF10, TNFSF11, TNFSF4, TNN, TNR, TPPP, TPPP3, TRADD, TRAF3IP2, TRH, TRIM22, TRIM36, TRIM47, TRIM48, TRIM67, TRPM6, TRPM8, TRPV2, TSHZ3, TSLP, TSPAN2, TSPAN7, TSPEAR, TSPYL5, TSTD1, TTBK1, TTC9B, TTLL6, TTLL9, TUBA4A, TUBB4A, TVP23A, TYMP, TYRP1, UAP1L1, UBA7, UBE2QL1, UGT3A1, UMODL1, UNC5A, UNC5B, UNC79, UNC80, UNCX, USH1C, VAX1, VDR, VEGFA, VIT, VSIG2, VSTM2A, VWA1, VWA5B2, VWDE, WFDC2, WNT2B, WNT4, XDH, XKR4, XPNPEP2, ZBTB7C, ZC2HC1C, ZCCHC12, ZDHHC22, ZFP3, ZFYVE28, ZIC3, ZMAT1, ZMYND12, ZNF135, ZNF154, ZNF311, ZNF347, ZNF365, ZNF385D, ZNF404, ZNF415, ZNF433, ZNF44, ZNF441, ZNF469, ZNF528, ZNF540, ZNF563, ZNF600, ZNF626, ZNF665, ZNF677, ZNF747, ZNF763, ZNF785, ZNF793, ZNF804A, ZNF844, ZSCAN1
Column: mmc3.xlsx-Gorlin1NES_Gorlin2NES-Gene
Caption: See also Figure S3 and **Table S2**  Table S2. Differential Gene Expression of Gorlin 1 NES Cells with Gorlin 2 NES Cells and Gorlin 1 Tumors, Related to Figures 3 and 4

Paper: PMC6731167
